Gene lists read by software from the paper's tables and supplementary files (Rummagene). Names were converted to human gene symbols, whatever the organism studied; row order is not kept.

Genes (5): BDNF, CCL2, ENO2, GFAP, ICAM5
Column: fneur-06-00110.nxml--Marker
Caption: See Table **2**  Single-marker AUC values for clinical indicess100BGFAPNSEBDNFMCP-1ICAM-5PRDX-6

Paper: PMC4443732
